Gene lists read by software from the paper's tables and supplementary files (Rummagene). Names were converted to human gene symbols, whatever the organism studied; row order is not kept.

Genes (2189): A1CF, AAMP, AANAT, AARSD1, ABAT, ABCA5, ABCB7, ABCC6, ABCD3, ABHD14A, ABHD17C, ABHD18, ABR, ACAD11, ACAP2, ACBD5, ACER1, ACO1, ACO2, ACOX3, ACRBP, ACSL3, ACSL4, ACSM5, ACSS2, ACTB, ACTL6A, ACTR10, ACTR1B, ACTR5, ACTR6, ACVR1B, ADAM28, ADAM9, ADAMTS15, ADAMTS17, ADAMTS2, ADAMTS5, ADCK2, ADCK5, ADCY9, ADIPOR1, ADK, ADPRM, ADPRS, ADRA1D, ADSS2, AEBP2, AFAP1L2, AFF2, AFG3L2, AFTPH, AGAP3, AGBL3, AGBL5, AGGF1, AGL, AGPAT3, AHCTF1, AIF1, AIFM1, AIFM2, AIMP1, AIRE, AK2, AK4, AK5, AKAP1, AKAP13, AKAP14, AKAP7, AKT2, ALB, ALDH1L2, ALDH2, ALDH5A1, ALDH6A1, ALG11, ALG8, ALMS1, AMBRA1, AMFR, ANAPC13, ANGEL1, ANGEL2, ANKIB1, ANKRD13C, ANKRD28, ANKRD33B, ANO3, ANP32E, ANXA7, AP1AR, AP1B1, AP1G1, AP1S1, AP2S1, AP3B1, AP3M1, AP3S2, APBA3, APH1A, ARAP1, ARAP2, ARCN1, ARF1, ARF4, ARFGEF2, ARFIP1, ARHGAP1, ARHGAP11A, ARHGAP18, ARHGAP27, ARHGAP45, ARHGEF3, ARHGEF39, ARIH2, ARL1, ARL10, ARL5C, ARL8A, ARL8B, ARL9, ARMC5, ARMC6, ARMH3, ARNT2, ARPC3, ARPC4, ARPC5, ARPIN, ARPP21, ARSG, ARSK, ARVCF, AS3MT, ASAH1, ASAH2, ASB7, ASCC2, ASCL3, ASF1A, ASH2L, ASPA, ASPG, ASRGL1, ATAD1, ATAD5, ATF3, ATF4, ATG14, ATIC, ATL2, ATMIN, ATOSA, ATOSB, ATOX1, ATP11B, ATP13A3, ATP1A1, ATP1B1, ATP2B2, ATP4A, ATP5F1A, ATP5F1D, ATP5F1E, ATP5MC1, ATP5MF, ATP5PO, ATP6AP1, ATP6AP2, ATP6V0A4, ATP6V0B, ATP6V1A, ATP6V1B2, ATP6V1H, ATP8A2, ATPAF1, AURKAIP1, AUTS2, AVL9, AXIN1, AZIN1, B3GALNT2, B3GNT2, B3GNT5, B4GAT1, BAALC, BACH1, BAD, BAHD1, BANP, BATF2, BATF3, BAX, BBS9, BCAP29, BCL2L1, BCL2L11, BDKRB2, BEND3, BEND7, BHLHA15, BHLHE40, BHMT2, BIK, BLOC1S1, BLOC1S4, BMP2K, BMP4, BMP7, BNIP3, BOLA2, BORCS6, BORCS8, BRAP, BRCA2, BRIX1, BRPF3, BUD23, BUD31, C12orf57, C1D, C1GALT1C1, C1QL1, C1QTNF2, C1QTNF6, C3, CACHD1, CACNA1E, CACNG5, CAGE1, CALCB, CALHM6, CAPN10, CAPNS2, CAPZA2, CARD11, CARMIL1, CARMIL2, CARS2, CASP9, CASQ2, CAT, CATSPER2, CBX1, CCDC107, CCDC12, CCDC163, CCDC18, CCDC180, CCDC30, CCDC47, CCDC6, CCDC68, CCDC78, CCDC85C, CCDC87, CCDC88C, CCDC9, CCDC90B, CCL17, CCL8, CCN1, CCNI, CCNT1, CCSER1, CCT2, CCT4, CCT6A, CCT8, CD164, CD2, CD40, CD52, CD96, CDADC1, CDC123, CDC16, CDC26, CDC34, CDC40, CDC42, CDC42SE2, CDK16, CDK20, CDK5, CDK5RAP1, CDK5RAP3, CDK8, CDKN1C, CDKN2AIP, CDRT4, CDT1, CDYL2, CEACAM1, CELA3B, CELSR1, CENPQ, CENPT, CEP152, CEP83, CERS6, CETN3, CFAP251, CFAP61, CFB, CFL2, CFLAR, CFP, CFTR, CGRRF1, CHAC2, CHCHD10, CHCHD3, CHDH, CHM, CHMP2B, CHP1, CHPF2, CHRNA10, CHRNA4, CHTF8, CHTOP, CINP, CIRBP, CISD2, CISD3, CITED4, CLBA1, CLCN3, CLDN11, CLDN12, CLEC10A, CLIC1, CLINT1, CLMN, CLN6, CLPTM1, CLTC, CMA1, CMAS, CMC2, CMIP, CMTM3, CMTM5, CMTR2, CNDP1, CNIH1, CNOT1, CNOT6L, CNOT7, CNPPD1, COA5, COA8, COG4, COL14A1, COL1A1, COL25A1, COL4A3, COLEC11, COLGALT2, COMMD4, COMTD1, COPA, COPB1, COPB2, COPS3, COPS4, COPS7A, COPS7B, COPS9, COQ2, COQ3, COQ9, CORO1B, CORO2B, COX15, COX19, COX5B, COX6A1, COX7A2, COX8A, CPB2, CPEB3, CPEB4, CPPED1, CPQ, CPT1A, CPZ, CR1L, CRBN, CREBL2, CRELD2, CREM, CRIP1, CRIPT, CRK, CRKL, CRLS1, CRPPA, CRTC2, CRY1, CRY2, CRYBB1, CRYBB3, CRYBG1, CRYGN, CRYZ, CS, CSAD, CSDC2, CSNK1D, CSNK1G3, CSNK2A2, CSNK2B, CSTB, CTBS, CTDNEP1, CTDSP1, CTH, CTNND1, CTSD, CTSF, CTTN, CTXN3, CUL4A, CUL4B, CUTA, CUTC, CXCL1, CXCR2, CXCR6, CYB5B, CYFIP1, CYP1A1, CYP24A1, D2HGDH, DAPK3, DAPL1, DARS1, DAZAP2, DCAF13, DCAF7, DCK, DCLK3, DCN, DCP2, DCTN3, DCTN4, DCUN1D2, DCX, DDA1, DDC, DDIT3, DDOST, DDR1, DDX19B, DDX25, DDX28, DDX41, DDX51, DDX52, DEFB128, DELE1, DENND10, DENND1A, DENND3, DENND4C, DEPDC7, DERL3, DFFB, DGCR2, DGKA, DGKB, DGUOK, DHTKD1, DHX15, DHX40, DLAT, DLD, DLL1, DLST, DMAC2, DMC1, DMGDH, DNAAF5, DNAH17, DNAJA2, DNAJA3, DNAJB1, DNAJB6, DNAJC12, DNAJC13, DNAJC14, DNAJC15, DNAJC16, DNAJC18, DNAJC6, DNASE2B, DND1, DNLZ, DNPEP, DOCK5, DOK3, DPEP2, DPH1, DPM1, DPM2, DPP7, DPY30, DPYD, DRAM2, DRC4, DRG2, DSCC1, DSN1, DUSP1, DUSP16, DUSP19, DUSP23, DUSP4, DUSP5, DUSP6, DYNC2H1, DYNC2LI1, DYNLL2, DYRK1B, DYRK2, E2F5, E2F6, EAF1, EBAG9, EBI3, ECHS1, ECI2, EDF1, EEF1A1, EEF1AKMT1, EEF1E1, EEF2, EEIG1, EEIG2, EFCAB14, EFCAB3, EGFR, EGLN1, EHHADH, EHMT2, EI24, EID2, EID3, EIF2A, EIF2AK1, EIF3E, EIF3M, EIF4A2, EIF4B, EIF4E1B, EIF4G1, EIF4G2, EIF4H, EIF5, ELL2, ELOB, ELOF1, ELOVL5, ELP3, EMC2, EMID1, EMILIN3, ENDOG, ENO1, ENOX1, ENOX2, ENPP3, ENTPD5, ENY2, EPB41L5, EPC2, EPHA1, EPN1, EPS15, EPS8, ERBIN, ERCC3, ERF, ERG28, ERGIC1, ERICH6, ERLIN2, ERMARD, ETAA1, ETFA, ETFDH, ETHE1, ETNPPL, ETV4, ETV6, EVA1A, EVI5, EVPL, EXOC3L1, EXOC6, EXOSC2, EXOSC4, EXOSC6, EXT2, EZH2, F11R, FABP12, FADD, FADS2, FAM107B, FAM110D, FAM120A, FAM156A, FAM163A, FAM171A1, FAM174A, FAM181A, FAM50A, FAM76A, FANCD2OS, FANCF, FARP2, FASTKD1, FAU, FBXL22, FBXL3, FBXL4, FBXO36, FBXO43, FBXO47, FBXO8, FBXO9, FBXW11, FBXW5, FCER1G, FCHO2, FCRLA, FDX1, FDX2, FECH, FEM1C, FGB, FGD1, FGD4, FGF14, FGFRL1, FIBIN, FIG4, FIZ1, FKBP14, FKBP3, FKBP9, FLOT2, FMNL1, FMO4, FMR1, FNBP1L, FNDC5, FNIP1, FNIP2, FOXD1, FOXK1, FOXL1, FOXO1, FOXRED1, FOXS1, FPGS, FRMD4B, FRZB, FUNDC2, FUT8, FUZ, FXN, FXR1, FZD1, FZD5, FZD7, FZD8, GAB2, GABARAP, GABARAPL2, GAD2, GADD45GIP1, GAK, GALNT11, GALNTL6, GANC, GAS2L3, GBE1, GCH1, GCNT2, GDF1, GDF9, GDPGP1, GEMIN4, GET3, GFM1, GFPT1, GGT5, GHITM, GIMAP4, GINM1, GINS4, GIPR, GJB1, GJB6, GJE1, GK, GK5, GLB1L2, GLIS3, GLMP, GLOD4, GLRX3, GLUD1, GLYR1, GMDS, GMPR, GMPR2, GNA12, GNAI3, GNL3L, GNPNAT1, GOLPH3, GOPC, GOT1, GOT2, GPAM, GPBP1L1, GPHN, GPIHBP1, GPN2, GPR137, GPR146, GPR180, GPR52, GPR62, GPR63, GPR68, GPR83, GPR85, GPSM2, GPT2, GPX4, GRAMD2B, GREB1L, GRIA3, GRIN3B, GRK1, GRPEL2, GRSF1, GSDME, GSK3A, GSTCD, GSTM3, GSTP1, GTF2H5, GTF3C3, GTPBP1, GTPBP10, GTPBP4, GUCY2F, GYS1, GZF1, H2AJ, H2AZ2, H4C8, HADHB, HAT1, HAUS1, HAUS6, HAUS7, HBP1, HCCS, HCFC2, HDAC1, HDAC3, HDGF, HEATR5B, HECTD1, HECTD2, HECTD3, HELB, HEMK2, HERC3, HERPUD1, HEXB, HEYL, HFM1, HHAT, HIBADH, HIBCH, HIF3A, HIRA, HLF, HMG20B, HMGB1, HMGB2, HMGB3, HMGN1, HNF1A, HNRNPD, HNRNPF, HOOK1, HOXA9, HOXB2, HPRT1, HS3ST6, HS6ST3, HSD17B12, HSD17B4, HSDL2, HSPA13, HSPA8, HSPA9, HSPB6, HSPD1, HYCC2, HYKK, HYPK, IARS2, IBA57, IBTK, ICE2, ICMT, ICOS, IDNK, IER3IP1, IFNGR1, IFT22, IFT46, IFT88, IGBP1, IGF2R, IGFBP3, IKBKB, IL15RA, IL17RD, IL1RAP, IL21R, ILF3, ILKAP, IMMT, IMPG2, ING2, INKA1, INMT, INPP5B, INPP5F, INSIG1, INSIG2, INSYN2A, INTS10, INTS2, INTS7, IPMK, IPO5, IPO7, IPO8, IQGAP2, IREB2, IRF3, IRF7, IRX3, ISG20, ITCH, ITPR1, IVD, IYD, IZUMO1R, JAGN1, JMJD8, JOSD2, JPT1, JUN, KASH5, KATNAL1, KATNAL2, KBTBD11, KCMF1, KCNA1, KCNG4, KCNH4, KCNJ15, KCNMA1, KCNQ4, KCTD21, KDELR1, KDM2B, KDM3A, KDM8, KGD4, KIF16B, KIF17, KIF18A, KIF21A, KIF27, KIF2A, KIFBP, KISS1R, KLF12, KLF15, KLF16, KLHDC2, KLHDC9, KLHL11, KLHL24, KLHL9, KMO, KPNA4, KXD1, L2HGDH, LAG3, LAMP2, LAMTOR1, LAMTOR4, LAMTOR5, LARP4, LARS1, LAX1, LBR, LBX2, LCLAT1, LCMT2, LDLRAD3, LETMD1, LGALS1, LGALS7, LGI3, LGR4, LHFPL4, LIAS, LIFR, LIMD2, LIN52, LIN7B, LIN9, LIPN, LIPT2, LMOD1, LMTK2, LONP1, LONP2, LONRF1, LONRF3, LOXHD1, LOXL1, LPAR5, LPIN2, LRATD2, LRBA, LRP11, LRP4, LRP6, LRP8, LRPPRC, LRRC19, LRRC40, LRRC47, LRRC58, LRRC61, LRRC8B, LRRC8D, LRRFIP2, LSAMP, LSMEM1, LSMEM2, LST1, LTB4R2, LTF, LTO1, LURAP1L, LY96, LYPLA1, LYSMD1, LYSMD4, LZTFL1, M6PR, MAB21L3, MACO1, MAD2L2, MAFF, MAFK, MAGOH, MAIP1, MALSU1, MAN2A1, MANF, MAP2K4, MAP2K5, MAP2K6, MAP3K13, MAP3K2, MAP3K6, MAPK1, MAPK11, MAPK13, MAPK6, MAPRE2, MAPRE3, MARK3, MAST3, MAT2A, MAT2B, MB21D2, MBD3, MBLAC2, MCCC2, MCM8, MCPH1, MCTS1, MCUR1, MDFI, MDH1, MDH2, ME1, MED26, MED29, MEN1, MERTK, METTL14, METTL15, METTL21A, METTL23, METTL5, METTL9, MFAP4, MFN1, MGAM, MGAT3, MGAT5B, MGP, MGRN1, MICU2, MID2, MIEF1, MIEN1, MIMS1, MIMS2, MINDY1, MINDY2, MINPP1, MIPEP, MIS18A, MKLN1, MKRN2OS, MKRN3, MLF2, MLH3, MLLT10, MLYCD, MMACHC, MMADHC, MMP14, MMP24, MNMIP1, MNT, MOB3A, MOB3B, MOCS1, MOCS3, MON1A, MORC4, MORF4L1, MOSMO, MOSPD1, MPDU1, MPHOSPH6, MPPE1, MPZL2, MRAP2, MRLN, MRO, MROH7, MRPL1, MRPL17, MRPL18, MRPL20, MRPL21, MRPL32, MRPL36, MRPL42, MRPL48, MRPL51, MRPL53, MRPL54, MRPL9, MRPS2, MRPS21, MRPS24, MRPS30, MRPS31, MRPS34, MS4A7, MSANTD1, MSANTD4, MSH3, MSH6, MSL3, MTFMT, MTFR1, MTHFD1, MTM1, MTMR1, MTMR12, MTMR14, MTMR6, MTPN, MTX2, MTX3, MUSK, MUTYH, MVB12B, MXI1, MYBL2, MYC, MYCN, MYDGF, MYG1, MYH14, MYL6, MYLIP, MYLK2, MYNN, MYOZ1, MYT1, MZT1, NAA25, NAA38, NAA60, NAB2, NABP2, NADK2, NAE1, NAF1, NAMPT, NAP1L3, NAPG, NARS1, NARS2, NASP, NCALD, NCOA2, NCOA4, NCSTN, NDFIP1, NDFIP2, NDUFA1, NDUFA11, NDUFA12, NDUFA13, NDUFA2, NDUFAB1, NDUFAF3, NDUFAF6, NDUFAF8, NDUFB11, NDUFB2, NDUFB4, NDUFB7, NDUFB8, NDUFB9, NDUFC1, NDUFS1, NDUFS2, NDUFS5, NDUFS6, NDUFS8, NDUFV3, NECTIN3, NEDD1, NEDD8, NEDD9, NEK2, NEK8, NEO1, NES, NET1, NEXN, NFAM1, NFATC1, NFIA, NFIC, NFRKB, NGEF, NGLY1, NGRN, NHSL2, NKAIN3, NKRF, NKX6-1, NMD3, NME2, NME3, NMT1, NNT, NOA1, NOBOX, NOC4L, NOL12, NOL6, NOMO1, NOXRED1, NPC1, NPM1, NPM3, NPR2, NPRL3, NPS, NPTN, NPTX2, NPTXR, NR1D1, NR1D2, NR2C2AP, NR2F6, NR3C1, NRBF2, NRBP1, NRG4, NRTN, NRXN2, NSF, NSMCE2, NSMCE4A, NSUN2, NSUN3, NSUN4, NT5DC1, NTNG1, NUBPL, NUDT7, NUMA1, NUP88, NXT2, NYNRIN, OAF, OAZ2, OCEL1, OGDH, OLA1, OLFML3, OPA1, OPLAH, OPN3, OPTC, ORAI1, OS9, OSBPL11, OSBPL2, OSBPL3, OSCAR, OSGIN1, OVOL3, OXSM, OXSR1, PABIR2, PABPC1, PACSIN2, PADI1, PAIP1, PAK1IP1, PALS1, PAM, PANK2, PANK3, PAQR6, PARG, PARK7, PARP1, PARP16, PARP8, PATJ, PATL1, PATZ1, PAXIP1, PBX4, PCBP4, PCDH7, PCDHB12, PCDHGA7, PCGF5, PCID2, PCK1, PCM1, PCMT1, PCSK9, PCYT1A, PDCD10, PDCD6, PDCD7, PDE4B, PDE4DIP, PDE6G, PDE8A, PDE9A, PDF, PDHA1, PDHB, PDHX, PDK4, PDLIM5, PDPR, PDXK, PDZD11, PDZD2, PDZRN3, PELI2, PER3, PES1, PET100, PEX1, PEX10, PEX11A, PEX11B, PEX12, PEX13, PEX19, PEX2, PEX26, PEX5, PFDN1, PFDN5, PFDN6, PFKFB1, PFKM, PGAM5, PGAP3, PGGHG, PGLYRP1, PGM2, PGRMC1, PGRMC2, PHACTR4, PHC1, PHF13, PHF7, PHKA2, PHKG2, PHYKPL, PI4K2B, PIAS2, PIAS3, PICALM, PIGB, PIGQ, PIGR, PIGT, PIK3C3, PIK3CB, PIN4, PINK1, PIP4K2C, PITPNC1, PITRM1, PKD2, PKD2L2, PKDREJ, PKP2, PLA2G3, PLAA, PLD6, PLEKHA3, PLEKHA7, PLEKHB2, PLEKHF2, PLEKHG5, PLEKHJ1, PLEKHO1, PLPBP, PLPP6, PLPPR5, PLS1, PLSCR4, PLXDC2, PM20D1, PMEPA1, PMPCA, PNKD, PNPLA8, PNPT1, PNRC1, POLG2, POLI, POLM, POLR2B, POLR2F, POLR2I, POLR2L, POLR2M, POLR3GL, POMT2, POP4, POP5, POR, POU2F2, PPA1, PPIF, PPM1A, PPM1B, PPM1D, PPP1R14A, PPP1R15B, PPP1R16B, PPP1R3E, PPP2CA, PPP2R2D, PPP2R5A, PPP2R5D, PPP2R5E, PPP3CB, PPP3R1, PPP5C, PPP6C, PPP6R3, PPT1, PPTC7, PPWD1, PRAG1, PRDM11, PRDX2, PRDX3, PRDX5, PRELID1, PRELID3B, PREPL, PREX2, PRIMPOL, PRKAA2, PRKACB, PRKD1, PRKD3, PRKN, PRKRIP1, PRLH, PRMT6, PRNP, PROB1, PROX2, PRPF38A, PRPF8, PRPS1, PRR11, PRR15L, PRRG2, PRUNE1, PSENEN, PSKH1, PSMA1, PSMA5, PSMB10, PSMB11, PSMB3, PSMB6, PSMC1, PSMC3IP, PSMC6, PSMD5, PSMG2, PSTPIP2, PTBP1, PTGER2, PTGFR, PTGR1, PTGR2, PTGR3, PTK2B, PTP4A1, PTPN1, PTPN2, PTPN3, PTPRA, PTRH1, PTTG1IP, PTX3, PUDP, PURA, PWWP2A, PXMP4, PYCR1, PYM1, PZP, QPRT, QSOX1, QTRT1, R3HDM2, RAB10, RAB18, RAB1A, RAB21, RAB26, RAB28, RAB2A, RAB35, RAB3IL1, RAB3IP, RAB43, RAB4B, RAB5A, RAB5B, RABAC1, RABGGTB, RAC1, RAD21, RAD51AP2, RAD51D, RAD54L2, RAD9B, RALGAPA2, RANBP9, RAP2C, RASA2, RASSF3, RASSF7, RBBP7, RBBP8, RBL2, RBM15, RBM17, RBM3, RBM33, RBM4, RBM47, RBM48, RCBTB1, RCBTB2, RCN2, RCN3, RDH11, RDH14, REEP1, REPS2, RERGL, RET, RETREG1, RETREG2, RETREG3, REV3L, REX1BD, REXO2, RFESD, RFK, RGP1, RHBDD1, RHBDF2, RHEB, RHEBL1, RHOBTB1, RHOQ, RHOT1, RHPN1, RIC8B, RILP, RINT1, RIOK2, RIPK4, RITA1, RMDN3, RMND5A, RNASEH1, RNASEK, RNF103, RNF11, RNF115, RNF13, RNF130, RNF14, RNF145, RNF34, RNF38, RNF4, RNF6, RNLS, ROR1, RORA, RORC, RP2, RPA2, RPF1, RPL28, RPL29, RPL36, RPL37, RPL38, RPL7A, RPL9, RPN1, RPP21, RPP25L, RPRD1B, RPS20, RPS28, RPS29, RPS5, RRAGA, RRAGC, RRAGD, RRM1, RRM2, RRS1, RSRP1, RTCA, RTCB, RTL8A, RTN3, RTN4IP1, RUFY3, RXYLT1, RYR3, S100A10, SAC3D1, SACM1L, SAG, SALL2, SAMTOR, SARAF, SAT1, SAXO6, SBSN, SCAMP3, SCAND1, SCGB3A1, SCN2B, SCN4A, SCNM1, SCO1, SCPEP1, SCRN3, SCYL2, SDF4, SDHA, SDHD, SEC14L4, SEC16A, SEC22C, SEC23IP, SEC31A, SEC61G, SELENOF, SELENOM, SELENOO, SENP3, SEPHS1, SEPHS2, SERF2, SERGEF, SERP1, SERPINB10, SERPIND1, SERPINE3, SERPINF1, SERTAD2, SERTAD3, SETD3, SETMAR, SF3B6, SFMBT1, SFT2D1, SFXN5, SGCA, SGK2, SGK3, SGMS1, SGMS2, SGO1, SGSM1, SGTA, SH2B3, SH2D4B, SH2D7, SH3BP5, SH3BP5L, SH3GLB2, SH3YL1, SHC3, SHISA3, SHLD1, SHROOM1, SIK1, SIK3, SIN3A, SIRT1, SIVA1, SKIC3, SKIC8, SKP1, SLAIN2, SLBP, SLC11A2, SLC12A6, SLC13A2, SLC15A4, SLC16A12, SLC16A13, SLC16A9, SLC17A1, SLC17A5, SLC22A4, SLC23A1, SLC25A13, SLC25A16, SLC25A17, SLC25A28, SLC25A30, SLC25A32, SLC25A37, SLC25A40, SLC25A42, SLC25A44, SLC25A48, SLC25A51, SLC26A11, SLC26A4, SLC27A1, SLC27A2, SLC27A4, SLC28A1, SLC2A2, SLC2A5, SLC2A8, SLC2A9, SLC30A1, SLC30A4, SLC30A5, SLC30A9, SLC31A1, SLC35A2, SLC35A3, SLC35D1, SLC35E1, SLC35E3, SLC35F2, SLC35F3, SLC37A3, SLC38A7, SLC38A8, SLC39A1, SLC39A9, SLC3A1, SLC44A4, SLC5A1, SLC67A2, SLC68A1, SLC6A6, SLC6A9, SLC71A1, SLC7A14, SLC8A1, SLC9A2, SLCO3A1, SLMAP, SMAD5, SMARCAL1, SMARCD1, SMC5, SMCO3, SMDT1, SMIM11, SMIM14, SMIM7, SMLR1, SNAP23, SNAP29, SNAPC5, SNF8, SNN, SNRNP27, SNRPB, SNRPD2, SNRPD3, SNTG1, SNX13, SNX17, SNX2, SNX20, SNX22, SNX25, SNX27, SNX30, SNX4, SNX5, SNX7, SNX9, SOCS1, SOD1, SOD2, SORD, SP5, SPARC, SPATA7, SPATS2, SPCS3, SPDEF, SPEF1, SPIN1, SPNS1, SPO11, SPON2, SPPL2A, SPRED2, SPRYD4, SPRYD7, SREBF1, SRPRA, SRRD, SRSF4, SRSF5, SRXN1, SSH2, SSNA1, SSR3, SSR4, ST6GALNAC1, ST7, ST8SIA6, STAC3, STAM, STAP1, STAT5B, STK32A, STK35, STK38L, STK40, STRADB, STRBP, STRC, STX12, STX3, STX7, STXBP3, STXBP5L, SUMO1, SUN1, SUPV3L1, SUSD6, SUZ12, SYAP1, SYCE1L, SYMPK, SYNE3, SYT15, TADA1, TADA2B, TAF10, TAF1C, TAF9, TALDO1, TANC2, TAPT1, TARS3, TAX1BP1, TBC1D12, TBC1D15, TBC1D5, TBCEL, TBL1XR1, TBP, TCEANC2, TCF20, TCF4, TCIRG1, TDP1, TECPR1, TEF, TENT2, TENT5A, TEPSIN, TERB1, TESK2, TFAM, TFAP2E, TFB2M, TFCP2, TFCP2L1, TFDP1, TFF1, TFPT, TGDS, TGFBRAP1, TGIF1, THTPA, THYN1, TIFAB, TIMM10B, TIMM13, TIMM29, TIMM50, TIMM8B, TIMP1, TINF2, TLCD2, TLE5, TLK1, TM2D1, TM6SF2, TM7SF3, TM9SF1, TM9SF2, TM9SF3, TM9SF4, TMA7, TMBIM6, TMCC3, TMCO1, TMED10, TMED2, TMED7, TMEFF2, TMEM11, TMEM117, TMEM121B, TMEM126A, TMEM129, TMEM131, TMEM134, TMEM135, TMEM160, TMEM161A, TMEM165, TMEM168, TMEM170A, TMEM170B, TMEM205, TMEM208, TMEM214, TMEM216, TMEM219, TMEM220, TMEM223, TMEM229A, TMEM234, TMEM238, TMEM258, TMEM269, TMEM273, TMEM33, TMEM35A, TMEM35B, TMEM38B, TMEM51, TMEM52, TMEM54, TMEM60, TMEM63B, TMEM63C, TMEM68, TMEM70, TMEM87A, TMEM91, TMIE, TMLHE, TMOD1, TMPPE, TMPRSS5, TMSB10, TMTC4, TMUB2, TNFRSF10B, TNFRSF1B, TNNI2, TNPO1, TOB1, TOLLIP, TOM1L1, TOMM20, TOMM6, TOMM7, TOMM70, TOPBP1, TOR1A, TOR1AIP2, TPD52, TPD52L2, TPGS1, TPH1, TPK1, TPM3, TRAF6, TRAK1, TRAK2, TRAPPC1, TRAPPC13, TRAPPC2, TRAPPC5, TRAPPC6A, TRAPPC8, TRIAP1, TRIM23, TRIM32, TRIM41, TRIM6, TRIM67, TRIT1, TRNAU1AP, TRPC3, TRPC4AP, TRPM7, TRPT1, TRPV3, TRPV5, TSFM, TSG101, TSHB, TSKU, TSPAN14, TSPO, TSPYL1, TSSK1B, TSSK3, TTC16, TTC19, TTC28, TTC7A, TTC7B, TTC8, TTI2, TTLL13, TUBA8, TUBG1, TUSC3, TWF2, TXNDC12, TXNRD1, TXNRD2, TXNRD3, TYMS, TYROBP, TYW3, U2AF1L4, UAP1, UAP1L1, UBA2, UBA3, UBA52, UBE2D1, UBE2E2, UBE2G1, UBE2H, UBE2M, UBE2Q2, UBE2R2, UBE2W, UBE3A, UBE3C, UBE4B, UBIAD1, UBL3, UBL5, UBLCP1, UBR3, UBR7, UBXN7, UCP2, UGDH, UGT1A10, UGT1A9, UGT3A2, UMAD1, UNC50, UNC93B1, UPB1, UQCC2, UQCC3, UQCR11, UQCRC2, UQCRQ, URI1, USE1, USF3, USO1, USP1, USP10, USP14, USP15, USP2, USP22, USP25, USP27X, USP29, USP30, USP32, USP39, USP6NL, USP9X, UTP18, UXT, VAMP1, VAMP2, VAMP7, VANGL1, VANGL2, VAPB, VAV2, VBP1, VDAC1, VDR, VIPR1, VMA21, VMAC, VPS13A, VPS26A, VPS35, VPS4A, VPS4B, VPS50, VRK3, VSTM5, VWA3A, VWCE, WAPL, WASF1, WASL, WBP1, WBP2, WDR11, WDR18, WDR20, WDR31, WDR36, WDR37, WDR45, WDR5, WDR7, WDR75, WDR91, WEE1, WIPI1, WNK1, WRNIP1, WWOX, WWP1, XKRX, XPO5, XPR1, XRCC3, XRCC5, XRN2, XTBD1, YEATS4, YKT6, YME1L1, YOD1, YPEL5, YWHAQ, ZBP1, ZBTB10, ZBTB2, ZBTB20, ZBTB22, ZBTB39, ZBTB41, ZBTB7B, ZC3H7B, ZDHHC21, ZDHHC3, ZDHHC5, ZDHHC9, ZFAND1, ZFAND3, ZFP2, ZFP36, ZFP57, ZFP69, ZFYVE1, ZFYVE21, ZHX1, ZHX2, ZMPSTE24, ZMYM1, ZMYM3, ZNF296, ZNF318, ZNF496, ZNHIT1, ZNHIT2, ZNRD2, ZNRF2, ZSCAN25, ZSCAN30, ZSWIM1, ZSWIM5, ZSWIM6, ZWINT, ZXDB, ZYG11B
Column: 41598_2023_34426_MOESM2_ESM.xlsx-Tabelle1-gene_symbol
Caption: Supplementary Information 2

Paper: PMC10156710
